Source: Rummagene, which extracts columns of genes from supplementary tables. Genes are given as human symbols even where the study used another organism, and not in the table's order.

Genes (17): AHNAK KIF20B ATP5F1B MYH9 SLC25A5 FLNA NUP160 VIM ANXA5 HSPA8 PLEC ATP5F1A GAPDH HSP90AB1 ANXA1 EZR MSN
Column: v1.xml-Table_2-Gene_name

Paper: PMC11626518
